Source: Rummagene, which extracts columns of genes from supplementary tables. Genes are given as human symbols even where the study used another organism, and not in the table's order.

Genes (746): RPN1 SOD1 PGRMC2 DCPS OLFML1 ABLIM1 STK4 G3BP2 ACADM PDCD5 GPX1 TMED10 VDAC1 TLN1 ACTR2 CALR HADH MSN EIF5B UBE2I PSME1 ITIH2 CKB CANX ARHGAP18 PLBD1 NME1-NME2 FLNA G6PD THRAP3 AKR1C3 ARHGDIA COX4I1 CCDC22 A1BG HNRNPU ARRB1 COPB2 SF3B3 LRRC59 AP3M1 RPS6KA3 LDHB ENO1 CCT4 F13A1 SNX2 RBP4 ACO2 CAMK2B GLRX3 SQOR PRDX2 HSPB1 CD163 NAMPT RARS1 PSMA6 DYNLRB1 PLD3 RNPEP FKBP10 BAIAP2 PKM NMT1 UGP2 DYNC1H1 DDX39A HDLBP BLMH RPS2 RPSA AP2A2 G3BP1 ILK KRT2 CAPG HSD17B8 KXD1 ADIRF PAK2 AARS1 ATP6V1E1 CAP1 CLTC ACTN1 COL7A1 CTNNBL1 USO1 KARS1 HSD17B10 MYH10 UFL1 SF1 PHB2 GNAI2 ICAM1 AHNAK2 CD44 NONO SPTBN2 VARS1 NUDT21 SRM SRRT CDC37 FBP1 GART IFI16 PFAS HSPA9 HOOK3 CSRP1 TRNT1 RAB8B TUBA1B PSMF1 S100A9 RHOC PPP4R1 ESYT1 ZNF185 KRT77 RUVBL2 PHB1 NAP1L1 BAG6 EHD4 COTL1 MYO18A ARPC5 SMAP2 EIF3A CAPZB SGSH KRT15 APOC3 FBLN5 STIP1 SEPTIN1 KRT1 MCM3 PEPD FABP3 RPLP2 RALA MANF CPA3 SHMT2 TXNDC17 PRELP POLR2E EML4 CNDP2 SCAMP2 GCN1 ALAD CCT2 S100A8 ACBD3 VASP NNMT ERP29 HARS1 COL1A2 CKAP4 KCTD12 MAPRE1 PDIA5 LSM2 ECM1 KHDRBS1 PSMC2 FBLN2 PLEC STAT1 NIT1 TNC QNG1 OTUB1 RAC1 LAMA3 NANS VCP PSIP1 HSPE1 RAB1B CTSC IFI35 PA2G4 CRTAP KRAS GARS1 SLC4A1 WARS1 CES1 RACK1 WDR1 OXSR1 SERPINH1 CIAO2B SPTAN1 PPIB TCP1 ESRP1 NDUFA12 CIAO2A TPD52L2 IMPA2 RAB6A DDX46 SERPINB4 COPE MX1 PLG GRB2 SND1 BLVRA PGM2 ERAP1 SEC22B ETFB RPL23A LRRFIP1 AIFM1 MYH14 COPA PABPC1 LSM12 CKMT1A LAMP2 GLO1 MATN2 FMOD RCC2 PARP1 TPR HNRNPF ACIN1 ETFA TNXB EHD2 PFN1 RANGAP1 RPL4 SF3A1 ARPC3 S100A7 NUCB1 CAMK1D DYNC1I2 COPS8 RAB5C EPHX2 PSMA4 MYH9 CPSF6 USP14 NTMT1 ATAD3A DDX5 RPRD1A MOGS CLIC2 EIF3I PDIA3 CACYBP CCAR2 SYNCRIP VPS4B CPVL RAB7A SNRNP200 CD14 ALDOC RABIF SAMHD1 KRT19 ARPC2 LRRC40 PSMB10 DPYD GLIPR2 DMKN UBXN1 NAP1L4 PRDX1 CLIC1 CA2 HRG TUBB4B SF3A3 ACOT7 JUP PLPP3 C5 LUM S100A4 LGMN TPP2 PSMA7 PPL MCM6 PYGB PFDN6 UBE2N NSUN2 PTPN11 HSD17B4 HNRNPL ARHGAP17 EEF1B2 HNRNPA2B1 ATP6V1B2 ETF1 EIF4A3 OPA1 RAB33B CTNNB1 COX5A CCT5 EEF1G PDIA6 GSTK1 TFG NUCLEOLIN HNRNPA3 MRC1 RAN ELOC KRT5 PTPN1 ALDOA DCN KRT6B VAPA SNAP29 SP100 F2 LDHA SNRPF ARAP1 DSC3 COMMD2 FARSB PSME2 FUBP1 EPPK1 RAB18 AK2 NDUFS1 ARPC4-TTLL3 CCT8 YWHAH HSP90AA1 ATP5MG EEF2 PEBP1 PCBP1 CPNE1 NSF CTSD TF HUWE1 GPI EIF4A1 ATL3 GSTO1 PRMT1 SPTB EFTUD2 CNN2 NFU1 MYO1C TCEA1 PGK1 TKT PXN VPS28 RPLP0 STAB1 SNRPA ALDH3A2 PRDX5 ATP2B1 GAPDH PSMD8 ITGA6 LYPLA1 MTHFD1 ZPR1 ARHGAP1 GC TALDO1 PSMB1 POR TYMP HS1BP3 CORO1A TPPP3 SBSN GDI2 ARL6IP5 CLEC3B PSMD1 ADAR COPB1 RNASET2 IST1 MMP2 PCOLCE UBA1 USP7 RAB14 EIF4B ALDH6A1 IDH2 MAT2B HSPA5 PSMB3 AIF1 CCT3 ARFGAP2 TXNDC5 MAT2A HNRNPA0 CHMP5 ANPEP EML2 GANAB TACC2 SELENBP1 CPOX STOM HSP90B1 TRIM28 HNRNPA1 LAP3 LGALS3BP LTA4H PAFAH1B1 NUP43 DARS1 B4GALT1 RPLP1 YARS1 RANBP2 CTNND1 HNRNPH1 CRKL CAPNS2 AK1 PPP1CA CTSB SNX5 P4HB YWHAQ PSPC1 SMU1 SERPINF1 PLS3 CPSF7 SEC31A HLA-A CAND1 UFD1 ADSS2 U2AF2 APOD SSR1 DDOST TTR KNG1 HBD TRAP1 SLC25A3 XRCC6 PTPRC VDAC3 ITGB4 SEPTIN2 CLIC4 SEPTIN11 GATD1 IMPDH2 CLU ISOC1 DBNL PSMA3 ANXA6 OLFML3 SNRPD2 HLA-DRA AHNAK MRPL49 PSMB8 MTHFD1L SFPQ GFUS TRADD KRT8 HNRNPC SRSF9 SOD3 ANK3 EEF1D ACTA1 SERPINB1 MYDGF CTSZ CSK PSMD11 PSMC5 EFHD2 DDX42 TMOD3 VTN SLC35A4 GALK1 SAE1 SRSF11 CORO1B CA1 CNOT1 PDIA4 RALB DBI NEK9 PGLS ENTPD1 TNS1 PSMC3 RUVBL1 LMNB2 FLII ABI3BP TKFC SERPINA1 CLPX NDUFS2 HBA1 SERPINB13 NPM1 S100A14 PRPF19 RAB35 RBBP4 NME3 SERPINC1 PECAM1 QKI LCP1 RPRD1B DDAH1 ASPN OLA1 PDLIM4 HNRNPM SEC23A PFKP STRAP WBP11 NDUFA5 PSMC1 CAPZA1 ILF3 UBA2 COX5B PACSIN2 HLA-B MNDA RALY CUL2 HSPD1 TMEM198 PSMB2 APRT HSPA2 CSDE1 EPB41L2 SKIC2 CD74 ELAVL1 ADH5 TXNDC12 SUMF1 EEF1A1 VCAN HNRNPK RELA HYOU1 STMN1 PPP2R1A SNCA ARPC1A CSTA SEC61G SLC25A6 PNP BOLA2 TARS1 PTPN6 TMPO HSP90AB1 ATP2A3 RAB2A HMGB1 XRCC5 BUB3 KRT71 VDAC2 GNG12 KRT16 ARCN1 FSTL1 CD109 LONP1 FCGRT BCAM GALM UNC45A SNRPB CAPZA2 CDIPT CROCC HSPA4 DMTN OR1M1 KRT28 AFG3L2 ALDH3A1 CCT6A ACTBL2 PHGDH GET3 RAP1B AP2A1 ACAT1 LGALS7 LAMC1 NRBP1 BGN AIP SH3BGRL STK26 TOMM70 AP1B1 CS FERMT3 AZGP1 CCT7 UGGT1 KPNA3 PYCARD ATIC PRRC1 ANXA1 UFM1 PCK2 COPG1 PTBP1 S100A11 EIF2AK2 TOR1AIP1 CRYAB ABHD14B EIF3CL BLVRB NPEPPS RANBP1 DHX15 RECQL DDAH2 KRT10 SF3B1 NAPA PSMB4 COPS4 AHSG EHD1 EIF3F ATP6V1A EPS15 ACADS SERPINB9 CAV1 RAC2 CD47 SERPINB5 AP2B1 UGDH PSAP STT3B TMSB4X IVD IQGAP2 EIF4G2 PPIL3 SH3BGRL3 NAXD DDX6 CSTF2 NELFB PRXL2A ATP6V1G1 AKT2 ARF4 HBB AHCY DTYMK SSR4 COL3A1 LAMA5 NPLOC4 HK1 TUBB PSMB9 APOH PPP3CA KIF2A CFD COL1A1 COL5A1 RRBP1 LMNB1 MVP TUFM SOD2 DHX9 STXBP3 EMD NAGK SPTA1 DSP CTSA SH3KBP1 KLC3 TRIM29 MCTS1 EIF4G1 SSBP1 CYCS EIF2S1 ACAA2 DDB1 SNX1
Column: CAC2-42-558-s004.xlsx-Table_S4-Unnamed_2
Caption: explore potential biomarkers for the differential diagnosis of MF and nontumor conditions (Supplementary Table **S1‐S3**)  Supporting Information  Click here for additional data file

Paper: PMC9198347
